Gene lists read by software from the paper's tables and supplementary files (Rummagene). Names were converted to human gene symbols, whatever the organism studied; row order is not kept.

Genes (139): ABCB5, ABCC2, ACSL5, ACSM3, ADAM18, ADH1A, ALG5, AMPD3, ANGPTL4, AQP1, ART1, ART5, ATG2B, BAG4, BAZ2B, BDKRB1, BNC1, C1GALT1, C1S, C8orf34, CALHM1, CCDC54, CCDC78, CCDC8, CD5L, CFAP57, CNOT7, COQ3, CPA4, CRTAP, CTSL, CXCL9, CYP7A1, DIRAS1, DLX5, DSG4, E2F6, EFTUD2, EGFR, EIF2B2, ENPP3, ENTPD4, EPB41L3, EPHA2, FBXL13, FMO1, FXYD4, GARRE1, GDPD4, GJB7, GPC4, GPR15, GPR17, GPR82, GYPB, H1-5, HAO2, HMGA2, HSPG2, HTR1B, IDO2, IFNA1, IGFBP1, IL23R, IL33, IL36B, KCNH5, KCNS1, LHX6, LRRC7, LYL1, MACROD2, MAD2L1, MAL, MFF, MMP12, MRTO4, MTMR2, N4BP2, NCBP3, NEB, NEUROG2, NID1, NKD1, NR0B2, NTHL1, NUSAP1, NUTM1, OSBPL5, OTOR, PARM1, PAX6, PCDHB10, PCP4, PELI1, PGAP4, PGM2L1, PI4K2B, PLCE1, PPP3R2, PRLHR, PRMT1, PRR3, PXDC1, RAB26, RAB36, RAG1, RBM33, RBM7, RBM8A, RFT1, RFX4, RIMBP2, RPA3, RRH, RRP1B, RUFY1, S1PR3, SETD2, SLC16A4, SLC25A18, SLC30A8, SNX19, ST14, SUN5, SYNPO2L, TBX3, TLX2, TMEM131L, TPM2, TRPC3, UBN1, UBR3, UHRF1, VIPR1, VSTM4, WIPF1, ZMYND10, ZNF329
Column: pone.0138920.s001.docx-0-Gene
Caption: correction. All CpG sites passing the FDR in the discovery set are listed in **S1 Table**  CpG sites passing FDR threshold in discovery set.CpG sites from the Illumina Infinium HumanMethylation27 beadchip array passing the FDR (q <0.05) in the discovery set of 871 women. No associations replicated with a Bonferroni correction in a second set of 187 women. CpGs marked with an asterisk(*) replicated at an unadjusted p-value of 0.05.(DOCX)  Click here for additional data file

Paper: PMC4578936
